Paper: PMC4404128
Source: Rummagene, which extracts columns of genes from supplementary tables. Genes are given as human symbols even where the study used another organism, and not in the table's order.

Column: 13054_2015_836_MOESM1_ESM.docx-0-Gene; 13054_2015_836_MOESM2_ESM.docx-0-Gene
Genes (5): NFKB1, NFKB2, REL, RELA, RELB
